Paper: PMC12551669
Source: Rummagene, which extracts columns of genes from supplementary tables. Genes are given as human symbols even where the study used another organism, and not in the table's order.

Column: BRB3-15-e71014-s001.docx-5-Potential_targets_of_PFOS_induced_stroke
Genes (27): ALOX5AP, AR, BIRC2, CD36, CYP26B1, CYP2J2, CYP3A4, EIF4EBP1, FABP1, FABP3, FABP4, FASN, FGF1, GBA1, GSTO1, NCOR2, NR1H3, NR4A2, PARK7, PPARG, RARA, SCD, SLC1A2, SLC23A2, SLC7A11, UGT1A1, VDR

Column: BRB3-15-e71014-s001.docx-5-Potential_targets_of_PFOS_induced_stroke_1
Genes (27): ACSL4, ALAD, AOX1, BCL6, CYP1A1, CYP1A2, CYP1B1, CYP2B6, CYP2C19, CYP2C8, CYP2C9, CYP2D6, CYP2E1, CYP2R1, CYP3A5, ERBB2, GAA, HDAC1, KCNK3, KLRK1, MAPK1, ORM1, RPS6, SLC10A1, SLC1A3, SLC7A5, SLC7A8

Column: BRB3-15-e71014-s001.docx-5-Potential_targets_of_PFOS_induced_stroke_2
Genes (27): AKR1C3, ALB, ANXA5, APOA2, BMP2, CASP3, CASP7, CCNA2, CYP19A1, EGFR, EPHB4, ESR1, F2, GSTA1, GSTP1, KIF11, LCN2, MAOB, MAPK14, MET, MMP13, NR3C2, PDPK1, PGR, SRC, THRB, TTR

Column: BRB3-15-e71014-s001.docx-5-Potential_targets_of_PFOS_induced_stroke_3
Genes (27): AKT2, CBS, CDK2, CDK6, CFD, CTSB, F10, GSK3B, GSR, HMGCR, HSD11B1, HSP90AA1, HSPA8, IGF1, IGF1R, KDR, MAPK10, MAPK8, MDM2, MMP12, MMP3, NOS3, PDE4D, PGF, PTPN11, TGFBR1, WAS

Column: BRB3-15-e71014-s001.docx-5-Potential_targets_of_PFOS_induced_stroke_4
Genes (27): ADRA2B, AHR, ALPL, APP, CA12, CASP9, EPHX2, FGFR1, HSD11B2, MAOA, MGLL, NOS2, NQO1, NR1I2, NR2F2, NR3C1, PARP1, PCK1, PPARA, PTGS2, PTK2, REN, SCN5A, SHMT1, SOD2, SULT1E1, XDH

Column: BRB3-15-e71014-s001.docx-5-Potential_targets_of_PFOS_induced_stroke_5
Genes (27): ABCB1, ACHE, BRAF, CASP6, CDC42, CYP17A1, DNMT1, FDFT1, GRIN2B, KCNH2, MAPK11, MCL1, MMP9, PDE3A, PLAT, PLG, PTGES, PTGS1, RAC1, RELA, RPS6KB1, SERPINE1, SIRT1, SLC6A4, TERT, TNF, TUBA1A

Column: BRB3-15-e71014-s001.docx-5-Potential_targets_of_PFOS_induced_stroke_6
Genes (21): ABCG2, AKT1, CACNA1H, CASP1, CDK5, CNR1, CTSL, CXCR4, CYP11B2, DRD2, ELANE, ESR2, FLT1, HDAC6, NOS1, PDGFRA, PNP, SELE, SLC6A9, TEK, TUBB2B
